Paper: PMC10573413
Source: Rummagene, which extracts columns of genes from supplementary tables. Genes are given as human symbols even where the study used another organism, and not in the table's order.

Column: materials-16-06466.nxml--Formulations
Caption: shrinkage (Sh), water absorption (WA) and mechanical strength—of the clay formulations are presented in **Table 6**  Results for total linear thermal shrinkage (Sh), water absorption (WA) and mechanical resistance in compression (σ)F1F2F3F4F5F6F7F8F9F10
Genes (8): F3, F9, F7, F5, F8, F2, ATP5PF, F10
